Gene lists read by software from the paper's tables and supplementary files (Rummagene). Names were converted to human gene symbols, whatever the organism studied; row order is not kept.

Genes (18): SCUBE2, LIF, SEMA3C, TNFSF11, MAMDC2, COL8A1, EFNA5, PINLYP, CRTAC1, VCAN, LOX, BRINP1, SEMA4F, FGF12, CLCF1, WNT10B, HBEGF, PCSK5
Column: 42003_2026_9847_MOESM3_ESM.xlsx-Figure_1-Figure_1c

Paper: PMC12992578
